Paper: PMC9308926
Gene lists read by software from the paper's tables and supplementary files (Rummagene). Names were converted to human gene symbols, whatever the organism studied; row order is not kept.

Column: 12886_2022_2532_MOESM6_ESM.xlsx-SelectedGene-Gene_Symbol
Caption: Table S1. Overall, 99.45% to 99.77% of targeted exons exhibited coverage > 10X and 97.**6**  Additional file 6
Genes (31): ADGRV1, AP3D1, CDHR1, CEP120, CEP19, CFH, CLRN1, EXOSC2, FXN, GPR179, GRM6, GUCA1B, HEXA, HFE, HMCN1, HMX1, IFT140, KCNV2, KIAA0586, LAMA1, NDP, NPHP4, NUB1, OPA1, OPN1MW, OPN1MW2, OPN1MW3, PRDM13, STRA6, TTLL5, USH2A

Column: 12886_2022_2532_MOESM4_ESM.xlsx-Sheet1-Gene_refGeneWithVer
Caption: 2.7 GB of raw data were generated per targeted exome, of which 90.30% to 9**4**  Additional file 4
Genes (42): ABCA4, ADAMTS10, AGBL1, ALMS1, APOA1, ATXN7, BBS10, BBS9, BEST1, CDH23, COL18A1, COL4A3, CRB1, CRYGD, EPHA2, FBN2, FLVCR1, FYCO1, GDF3, HYCC1, KIF21A, KLHL7, LRP2, LTBP2, MAF, NDUFS7, NHS, NINL, NPHP4, NUB1, PEX10, PRPF8, RAB28, RPGR, SDHA, SLC19A2, TFAP2A, TSC1, USH2A, VCAN, WDR19, ZEB1

Column: 12886_2022_2532_MOESM5_ESM.xlsx-Sheet1-Gene_refGeneWithVer
Caption: 2.7 GB of raw data were generated per targeted exome, of which 90.30% to 94.**5**  Additional file 5
Genes (69): ABCA4, ADAMTS10, ADGRA3, AGBL1, ALDH18A1, ATXN1, BEST1, BFSP2, CASK, CASR, CC2D2A, CEP250, CEP290, CNGB3, COL11A1, COQ2, CPLANE1, CRB1, CYP4V2, DNMBP, DTHD1, EYS, FBN2, FOXE3, GDF6, HMCN1, IARS2, ITPR1, KIAA1549, KIF21A, KRT3, LRP2, LRPPRC, MAB21L2, MAPKAPK3, MC1R, MYO7A, NDUFAF6, NF1, NPHP4, NR2E3, NR4A2, OPA1, P3H2, PAX2, PC, PCDH15, PRKCG, PRSS56, RP1L1, SERAC1, SIPA1L3, SIX6, SLC19A2, SLC24A1, SLC25A46, SLC4A11, SLC9A8, TCTN1, TCTN3, TMEM107, TUBGCP6, USH2A, VAX1, VPS13B, WDR19, WHRN, XYLT2, ZNF644

Column: 12886_2022_2532_MOESM2_ESM.xlsx-SelectedGene-Gene_Symbol
Caption: (TES) of 381 genes implicated in inherited retinal degeneration (IRDs) was performed. On average, **2**  Additional file 2
Genes (26): ABCA4, B9D2, BIVM-ERCC5, CACNA1F, COL11A2, CPLANE1, ERCC5, HEXA, HSPA5, IFT27, IFT38, KCNV2, KIF7, LRP5, NINL, PAX2, PEX5L, RPGRIP1, RPGRIP1L, SCO2, SIX5, SLC26A4, TTC8, TYR, USH2A, VPS13B

Column: 12886_2022_2532_MOESM3_ESM.xlsx-SelectedGene-Gene_Symbol
Caption: Targeted exome sequencing (TES) of **3**  Additional file 3
Genes (24): ABCA4, ABCB6, ABCC6, ACE, ADAMTS18, ADGRA3, ADGRV1, CFAP410, CHM, CLN6, CPLANE1, HTRA1, LAMA1, NAT8, NINL, OPN1SW, POMT1, SAMD11, SLC24A1, SLC26A1, TCTN3, TENM3, TMEM237, USH2A
